Gene lists read by software from the paper's tables and supplementary files (Rummagene). Names were converted to human gene symbols, whatever the organism studied; row order is not kept.

Genes (4): PNMA1, PNMA2, PNMA3, PNMA6A
Column: 41598_2022_Article_19554.nxml--Unnamed_0
Caption: 7 and the results in Table 9 are incorporated in column PE of Table **10**  Scoring alternatives in the marine sub- problemMA1MA2MA3MA4MA5MA6MA7MA8MA9

Paper: PMC9452572
